Source: Rummagene, which extracts columns of genes from supplementary tables. Genes are given as human symbols even where the study used another organism, and not in the table's order.

Genes (5): C2, C6, C4A, C3, C5
Column: 13059_2015_671_MOESM9_ESM.xlsx-Sheet1-Unnamed_1

Paper: PMC4504042
